Gene lists read by software from the paper's tables and supplementary files (Rummagene). Names were converted to human gene symbols, whatever the organism studied; row order is not kept.

Genes (8): ABO, ALOX5AP, CCL5, FUT2, ICAM1, IL2RA, KIAA1614, MMP1
Column: v1.xml-Table_2-Locus

Paper: PMC4795966
